Paper: PMC5834471
Source: Rummagene, which extracts columns of genes from supplementary tables. Genes are given as human symbols even where the study used another organism, and not in the table's order.

Column: fnana-12-00015.nxml--Target_protein
Caption: Polyclonal anti-TRPC**1**  Primary antibodiesTRPC1SMI 32GAD67GFAPMAP2mGluR1/5SynaptophysinPVALBCALRCALBSSTReelin
Genes (7): CALB1, CALR, GFAP, MAP2, PVALB, SST, TRPC1
